Paper: PMC12705357
Gene lists read by software from the paper's tables and supplementary files (Rummagene). Names were converted to human gene symbols, whatever the organism studied; row order is not kept.

Column: fonc-15-1691802.nxml-Table_1-Signal_pathway
Genes (35): ADAM17 NUMB TAOK1 DLK1 PSENEN MOB1B HES2 PIN1 MXI1 WNT4 KSR2 WTIP TP53 PTPN14 TLE3 MYC PIK3R2 DKK1 FZD1 CTBP2 EIF4EBP1 WWC1 MAML3 LZTR1 HIPK2 FZD3 DLL3 HEY1 NFE2L2 FBXW7 TSC1 LIMD1 HEYL TAOK2 CDKN2C

Column: fonc-15-1691802.nxml-Table_1-Gene
Genes (10): AMER1 SMAD2 MAX CUL3 MDM4 CNTN6 AKT1S1 IRS2 CDK2 DCHS2
